Paper: PMC5549701
Source: Rummagene, which extracts columns of genes from supplementary tables. Genes are given as human symbols even where the study used another organism, and not in the table's order.

Column: pone.0182208.s004.docx-0-Gene_expression
Caption: a lower hazard risk in the liver cancer patients with high ALDH1B1 expression levels (**S3 Table**)  Association between ALDH1 isoforms and clinical outcomes in liver cancer patients.(DOCX)  Click here for additional data file
Genes (5): ALDH1L1, ALDH1L2, ALDH1B1, ALDH1A2, ALDH1A3
